Paper: PMC12740856
Gene lists read by software from the paper's tables and supplementary files (Rummagene). Names were converted to human gene symbols, whatever the organism studied; row order is not kept.

Column: DataSheet1.docx-0-Gene
Genes (13): AKT1, BBC3, BCL2L10, BCL2L11, CASP14, CASP5, CIDEA, FASLG, FOXO1, GAPDH, TNFRSF10A, TNFRSF9, TNFSF8

Column: DataSheet1.docx-2-Gene_Name
Genes (8): BCL2L10, CASP14, CASP5, CIDEA, FASLG, TNFRSF10A, TNFRSF9, TNFSF8
